Paper: PMC7018943
Source: Rummagene, which extracts columns of genes from supplementary tables. Genes are given as human symbols even where the study used another organism, and not in the table's order.

Column: 41467_2019_14152_MOESM4_ESM.xlsx-Figure_6b-Unnamed_0
Genes (8): DSG1, SYT1, QTMAN, MYB, NRXN1, HBS1L, ZEB2, RBMS1

Column: 41467_2019_14152_MOESM4_ESM.xlsx-Figure_6c-Unnamed_0
Genes (7): GUSB, NEK6, RRAS, CORO1A, GAPDH, RFX1, CLK2

Column: 41467_2019_14152_MOESM4_ESM.xlsx-Figure_6h-Unnamed_0
Genes (5): SYT1, ZEB2, NAV3, NRXN1, DSG1
